Paper: PMC10354988
Gene lists read by software from the paper's tables and supplementary files (Rummagene). Names were converted to human gene symbols, whatever the organism studied; row order is not kept.

Column: 13073_2023_1205_MOESM5_ESM.xlsx-Table_S4-Unnamed_7
Caption: cutoff of 0.1 to facilitate population of the gene interaction network (see Additional file **5**)  Additional file 5: Table S4. Cell-type specific differential expression analyses
Genes (501): TIMP1 TUBA4A ACRBP RPL22 RPL23A HNRNPK NOP53 NEK5 AHNAK GP9 RAC2 RPL27 RPL12 MYL6 LILRB2 GIMAP4 LAMTOR5 RPLP0 RPS26 RPS16 RPL36 GSTO1 KICS2 VMO1 MT1E STK17A CD14 PLEK ZNF347 S100A6 PRF1 RNF149 CD1C LSP1 RPL3 CXCR4 CST3 CSTB PLAAT4 RPS24 RPS21 BTF3 CD2 HBA1 CNOT11 PKIB RPLP2 CLEC2D LST1 RPL39 RPS15 MYOM2 ARHGDIB RGCC PF4 RPL18A MYL12A HLA-DQA2 SRSF7 RIPOR2 TARDBP LYAR SLC25A6 ZNF322 LANCL1 HPSE HLA-DPB1 MPZL1 GMFG SSNA1 ICAM2 CYBA CD47 UQCR11 TPT1 RPL9 LBH LDHA MT-ND4 TMT1A TNFSF10 RPL21 MT-ND1 CFL1 CHAC2 RPS28 LILRB3 CD8B DGKH RPL24 KLF6 MYL12B BTAF1 GZMK RAP1B MYBBP1A CD69 FKBP5 MYO1F CSTA MT-CO2 TPM4 RPL18 NICOL1 IER5 RACK1 GAPDH RPS4Y1 RNASET2 TPPP3 RPL13A TMEM176B DDX5 CMC1 RPL37 FOCAD SYTL4 CISH ZNF529 SWAP70 RPL41 RPL13 IL32 HLA-F TYMP RPS17 RPL11 HLA-DMA C3AR1 SELL CD79B HSPA8 PPP2R2D S100A12 CCL3 HSBP1 TAGLN2 NPC2 ZNF256 CXCR3 CTSW HLA-DQA1 FUS PFN1 LGALS3 HES4 HLA-A SMDT1 KCTD12 PTK2 FCGR3A DYNLL1 RPS6 PGBD4 SERF2 OBSCN RGS2 RPL17 IFITM3 YWHAH AIF1 INKA2 RPS20 CD36 S100A9 HBA2 DDIT4 LRRC41 UCP2 CLTA SLC23A2 NUP214 MARCKS EEF2 FGFBP2 MT2A COX17 TSC22D1 RPL31 ITM2B DCLRE1B HVCN1 SOX12 DUSP1 FOS PPP1R12B OAZ1 SRSF5 DERA ZEB2 MNDA RPL29 KLHL6 NKG7 TYROBP RPL10A VCAN CALM3 SERPINA1 SRGN RPS14 TXNIP YAE1 CGRRF1 EIF5A PHF12 CALM2 ARPC2 UBL5 TCF25 HLA-C NINJ1 RBM26 PTCRA TOMM7 RPS27 RPS18 NCF1 ZNF677 COTL1 TRAT1 RPS7 PTPRC MT-CYB CCR7 S100A10 LTA4H ALS2CL IFI27 RNASE2 HLA-B OAS1 FTL MS4A6A TMEM50A KLRD1 IL7R RPS13 COPS4 PNRC1 RPL35A RPS4X TMEM176A ESAM TNFRSF1A PARP4 LGALS1 HLA-DRB1 RPL23 PRMT9 FCER1G CD79A SDCBP ADISSP RPL4 RPL30 TRMT5 IFI16 VIM CTSD TSC22D3 SLC5A6 DUSP6 RPS9 ACTR3 NFKBIA SRSF3 CLIC1 H3-3A HLA-E STAM TADA2A PPP1R15A H2AC6 TNIP3 LRP6 RPS27A MFGE8 MT-ND5 RPLP1 MT-ATP6 TMSB4X TNKS2 ALG12 CD8A EEF1B2 HERPUD1 OTUD7A ABTB3 RPS15A ZNF329 CEBPE SAT1 PSAP MARCHF1 ACTB ACO1 TGFBRAP1 MT-ND2 RPL19 GIT1 RPL35 CRIP1 RPL27A RPS2 VPREB3 CCL4 POU2F2 S100A8 ARL6IP5 TSPO SLC35D1 TMEM97 BIRC3 TUBB1 TIPIN HBB S100B NACA RPL7 SNX2 CD37 USP40 RPL34 MS4A1 FCER1A JUN CD83 RPS11 SH3BGRL3 BANK1 BRI3 FAU PTGDS FCN1 CARD6 PNPLA6 S100A11 CXCL8 SLX4 RPS25 RPL10 TAF8 CX3CR1 GGT7 TCL1A OCLN LYPD2 S1PR4 ARPC4 RPS12 LIMD2 BKGD EZR GNLY FGL2 PLAC8 CDKN2D HLA-DRB5 CYTIP MT-CO3 SIK1 RPS3 RPS5 CTSH CD52 RPSA RPL28 EIF4B SLC16A3 OST4 RPS10 NAP1L5 APLP2 MAN2B2 LTB LIMS1 TMBIM6 ACTG1 TRA2B LILRA1 PMAIP1 GZMB ZFP36 NCOA4 RPS23 RPS3A ARPC3 GP6 CCL5 RPL8 RNH1 ANXA1 CD86 RPL6 MAP3K8 RNF130 FDX2 ABHD2 ZNF134 XCL2 RPL5 ZNF630 EEF1A1 NDUFAF7 S100A4 HMGN1 MROH6 FTH1 CFD SMIM5 MT-ND3 GSTZ1 RGS1 RPL15 FPR1 GZMA ASAH1 HMOX1 HLA-DQB1 FYB1 ITM2A GNG11 DOK2 HLA-DPA1 G0S2 MAFB AREG SARAF KLRC2 TUBA1A MT-CO1 GZMH MRPL1 RPL32 PSD3 IER2 RPL36AL GIMAP7 CEBPD HCK TRMT112 CORO1A NCOR2 RAC1 ZFP36L1 RPL37A JUNB RPS8 GRAP2 CLEC7A CFP RPS29 CYBB ATP6V0E1 SUB1 CD44 KLHL20 BTG1 ITGB2 RPS19 CD247 TALDO1 IFIT5 CST7 ARPC5 SMIM30 CTSS PSMB9 RPL38 ZFP36L2 HMGB1 HLA-DMB GLRX CD7 ELOB RPL26 H3-3B IGSF6 DAZAP2 KLRB1 DUSP2 GPAT3 BLVRB LPAR6 HBEGF B2M GPX1 ID2 HLA-DRA GREM1 RGS18 CD74 EMP3 RPL7A SUCLA2 RPL36A C1orf162 RPL14 ARL4C RPS27L
